Paper: PMC11604485
Gene lists read by software from the paper's tables and supplementary files (Rummagene). Names were converted to human gene symbols, whatever the organism studied; row order is not kept.

Column: mmc1.pdf-1-Pati; mmc2.pdf-51-Pati
Genes (9): C2 ID1 C9 C4A C3 C12orf57 C5 C7 C6
